Paper: PMC13753672 (part 25 of 61)
Source: Rummagene, which extracts columns of genes from supplementary tables. Genes are given as human symbols even where the study used another organism, and not in the table's order.

Column: PTR-40-6154-s001.xlsx-Sheet1-Unnamed_64
Genes (357): FAIM2, SDSL, TNS4, PRG4, CXCL5, PRRG4, PIK3R5, PSCA, CPT1A, HSPB8, CELSR1, CD33, ITGB5, PTPRN, COLEC11, NAPSA, ASIC1, EEF1A2, FOLR1, VGF, GALR2, ACADVL, SEPTIN4, ALDH3A1, DPEP1, CAMK2A, PPBP, SSTR5, CCL2, ARHGAP44, PLIN2, CCDC87, C1QTNF1, TLR4, CTSD, GDPD1, TIGIT, CRACR2B, ACAA2, ZXDA, ABCC2, ALPL, SELP, THBS2, CSF1R, ANGPT4, SQSTM1, PRICKLE4, EPB41, FNDC9, TREML4, ASTN2, SYT17, HOATZ, PPARG, FER1L6, CTSA, PDE1B, DRC10, IL1A, CFAP74, UROC1, SYN1, TEX14, DRC9, SNTA1, KLF11, ABCD2, ACKR2, ADGRA1, CFAP161, DNMT3L, CAMK2B, TMEM202, CADM4, MYH11, CYB5A, ENTPD5, TDRP, DMKN, MFSD6, SCG5, ATP8B3, KRT14, LIX1, GRHL2, SLC43A2, VSIR, CD7, PTGS1, OLR1, NAP1L2, ESD, KLHL21, GSTA3, ID2, SHANK2, SORD, PCTP, CSRNP1, ATP1A3, MCF2L, GNGT2, RGS4, MYL6B, HIP1, CYTH4, GSTO1, GSTA5, PDE2A, PLCB2, TWIST2, FRAS1, DHRS3, ELFN1, IL36G, PITPNC1, GSTM1, AOX1, LRRC14B, HAVCR2, BLVRB, RAB37, PLEKHG4, SYN2, MOCOS, CCDC30, MMP3, NQO1, NOS2, LIPE, HMGCS2, VTCN1, WDR93, STRA6, SLC18A1, NAGPA, KRT76, SLC66A1, IL4R, HMOX1, PRR7, ALOXE3, NEURL3, UGT1A1, GSTA4, APOB, SRXN1, SORCS2, ALDH3B2, ABCA6, ABI3, PTGS2, PITPNM2, RAPGEF5, PLIN4, CMYA5, ATP13A4, ANGPTL4, MYRFL, CD300A, FMNL1, ABCG8, DNAJC12, NOTCH4, INSL6, ACCSL, CDH23, ABHD4, EEPD1, FTL, IER3, TBC1D2, PLET1, B3GNT3, PLB1, RAP1GAP, OIT3, MFGE8, AOC1, TTLL7, TECTA, PPFIBP2, JAKMIP3, WFIKKN2, SERP2, GSTO2, LGR6, NRXN2, TMEM119, PHOSPHO1, IGDCC4, OBSCN, SOD1, DNAH6, ABHD3, SLC16A5, SLCO4A1, CLDN15, CSF3, SYNPO2L, GCLC, TINAGL1, DMTN, ICA1L, PSMB3, ASB4, FHDC1, PEX11A, ICA1, GPR4, CCDC40, DLGAP1, DLK2, FRYL, LAMA3, MRGPRE, CYP1A1, DEPDC7, SUSD1, RBP2, MAP3K9, GPC1, EPPK1, NYX, TIMP4, SLC46A1, PFN2, CALR3, SHTN1, OMP, XDH, P2RX6, MAMDC2, NECTIN1, CD93, EPHX2, TMEM158, FAM180A, LRGUK, FBXO2, CYP2U1, ACOX2, TCN1, SRPX2, PRTG, TCF23, LRP4, ITGB2, ZDHHC14, SLC40A1, IBA57, CAMP, MARK1, PCDHB6, SLC39A4, UPK3BL1, MMD, VNN1, SLC35F1, MARCHF10, GPATCH3, TCTN2, ACSBG1, GABARAPL1, PPM1E, DPT, GREB1, CAT, GJC2, BTN1A1, CCDC92B, RNF128, MMP13, ABCC4, MMP10, PROCR, TDRD6, FGFBP1, PGD, SLC8B1, LST1, COL14A1, ANGPT2, TNFRSF9, FMO5, RNF183, SLC1A2, RBKS, TNFRSF1B, TMEM80, PRKAR1B, S100A3, SLC22A5, IL12RB1, WFDC3, GSDME, GSTA2, GLUL, ITGB7, CYFIP2, ALAS1, LRRC24, CCL17, UPP1, GSTA1, ARHGEF10L, CYP26B1, SLC22A23, UAP1L1, FRAT2, TGM3, PCDHB3, PDK4, TAS1R1, MGST1, ECH1, ADGRF5, MUSTN1, PKP3, GAA, NWD1, BTNL9, ADAM11, AGRP, SLC48A1, TCN2, KCTD19, EXTL1, LRRC4B, SLC11A1, LVRN, DNAJB13, TESMIN, HDAC5, FABP4, CSTL1, ATP8A2, KRT8, MANBA, CDCP1, CD68, OLFM1, GIPC2, CD300LB, BDH2, SAMD12, TMEM179, HORMAD2, FGD3, ASGR1, PPCS, LIPA, SEMA4D, PNPLA2, GYPC, SERPINI1

Column: PTR-40-6154-s001.xlsx-Sheet1-Unnamed_65
Genes (526): ANK2, BIRC5, CNTD1, ABCC12, MVK, ITGA1, CENPI, CD53, GATA3, SPP1, LGI4, RASSF4, ACSS2, EFCAB11, TNR, NCAPG, CDKL2, PLAU, ACAT2, KIF4A, FOS, MFSD2B, ANLN, GLI1, H2AC6, NUSAP1, FOXM1, FZD4, H3C14, MARCKS, PWWP3B, OSTN, STRIP2, COX6A2, LPAR4, TBC1D31, SH2D6, FDFT1, NECAB3, ERG28, GIPC3, MYBL1, TGFBR3L, ASPN, TNFAIP6, TRAF3IP3, CDC20, TTK, SPON2, GJB5, BLM, CYB5R1, RHBDL1, ZWILCH, MAD2L1, MEGF6, CAV2, MMAB, P4HA2, BORA, NPAS3, GPHA2, ECT2, KIRREL3, LRRC17, ATP1B2, NDC80, CSRP2, KIF18A, PIMREG, KIF11, CYP11B1, ALDOC, MYBL2, HSD17B7, FEZ1, DRP2, OAS2, TMT1B, LAMB3, CENPE, PANK1, CIP2A, LYSMD3, TUBB2B, TLCD3B, USP18, TNC, TUBA1A, CYP27B1, PYCR1, PARPBP, CCNB2, TAGLN, AVIL, RTN4RL2, GRPR, SELENOW, EIF2S2, ZBP1, CIART, H2BC8, TRIB3, ACTG2, POSTN, SERPINB2, PRR11, SC5D, SORBS2, SACK1D, COL11A1, PI15, TNFRSF25, OGN, RSAD2, PDE1C, CRIP1, WT1, INSIG1, SLC23A3, NHSL1, KCNN3, H1-4, SPRY1, HAS2, GFRA1, CENPA, FDPS, CAV1, APLN, COL3A1, HELLS, FNDC1, TPX2, DEPDC1, PCYT2, KIF2C, GPT2, GGT6, PAPPA, AURKA, PSAT1, KNL1, CIT, FABP5, ASNS, H2BC13, SUV39H2, PLK1, FLRT2, SIAH2, FAM169A, ANKRD37, PI16, NAALADL1, PCDH18, ABI3BP, TUBB3, CBLN3, LIPG, ANGPT1, H1-3, KIF23, CKAP2, PDE1A, H4C11, GDAP1L1, STX1B, RGS8, CARD14, GPR137C, PLCD4, NPR3, CKAP2L, TNMD, MTFR2, PRKG2, SPIB, MT-ND6, DENND2D, DHCR24, ECSCR, HAUS3, CDCA3, HECW2, OXCT1, SLC7A5, RINL, PRSS22, NLRP2, CAPNS2, KLF6, FXYD1, MTHFD2, PDK1, LRRC4C, IFI44, KIF21B, DIAPH3, ERO1A, SULT1A1, TIMP3, ACOT11, ELOVL6, PGK1, LARS2, APOBR, ACACA, DEPDC1B, MSMO1, POLQ, RGS2, TAS1R2, WFDC12, SGO1, H2AX, SV2A, NOTCH3, HOMER1, CREB5, DCN, ARHGAP11A, GEN1, TROAP, PRSS27, FLRT3, KRT19, MBLAC2, DOC2A, PAPPA2, NCAPG2, GAS2, ULBP1, NRGN, SELENOH, PDZK1IP1, GCAT, RIF1, PCLAF, CDKN3, RGS11, CLN3, UBE2C, PLK2, THY1, SORCS1, SUSD2, JAM2, H4C9, JAK3, CXCL10, GP1BB, MNS1, CCNA2, ANKLE1, LCK, POLA1, CLDN19, ANKRD1, H1-2, CFP, MLF1, CHAC1, IQGAP3, PKMYT1, KNTC1, S100A1, CPT1B, BHLHE40, COL28A1, PHEX, DUSP8, DNAAF3, IL1RN, COL20A1, STC2, ABCA4, FBLN1, TDRKH, FBXO48, PRC1, HMMR, SERPINB8, RAD54B, SHCBP1, H4C14, PDE3B, EPHA4, PPL, RNF144B, MND1, TNNI3, TIPE1, COL6A5, LPCAT2, ACLY, TUBA1C, AURKB, CCNE2, HMGCS1, H2BC6, LDHA, FASN, NEXN, NPPB, ASPM, SESN2, TACC3, GPR35, CCDC18, ADAMTS5, MAP2, SLC1A5, LSS, POLR3G, TMEM97, ABCG4, MIS18BP1, LCA5, SYNGR4, SPATA24, ERRFI1, LCAT, DHFR, INHBA, TUBB6, TM7SF2, EEA1, CNGA2, KRT15, GRIA1, DPF1, GRAMD2A, BUB1, PROKR1, MIF, JAG1, PANK3, FXYD3, MAP1B, PAPSS2, CEP55, ARSJ, CELF3, PILRA, TOP2A, IKZF2, DBF4, PIF1, SLC7A11, H2BC9, IER2, ARHGAP19, KIF24, G2E3, SOAT2, MUC2, FANCB, HSD11B1, NUF2, TRPV2, MASP2, CACNB2, AMT, GREM2, IGF2, MKI67, ITIH2, BCL11B, HMGCR, PKNOX2, KIF18B, AACS, ITGA2, NSDHL, HMGB2, CENPP, MTSS1, C4B, IFIT1, ALDH1L2, CENPQ, APOD, TMEM171, CENPH, ARHGAP33, EGR2, PLA2G4C, LRR1, FAM162A, PSD4, CTH, PGAP1, OIP5, ATF4, HP, BNIP3, SMTN, SLC16A3, H2BC18, NCAPH, ACSL3, APOL6, PTN, VCAN, CYP51A1, MVD, NDRG1, ADAMTS1, KIF20B, DHRS9, NEIL3, ARHGAP29, ARHGAP18, LRRC55, BTC, PIGA, DHCR7, NES, FST, SPC25, SMC4, ADGRG6, CCNB1, STIL, UNC13C, HIGD1A, FAM111A, EPRS1, IL6, SMC2, CENPM, SKA3, SH3TC2, SKA1, KNSTRN, SEMA7A, MOSPD2, CENPF, GAS2L3, LRRC27, FMN1, SYN3, GPR85, SEMA4G, KIF20A, CDCA2, AK4, PRELID2, UTP14C, CDCA8, MASTL, KPNA2, PRUNE2, KRT83, PLEKHA4, KIF15, LRP2BP, OSR2, KIFC1, IDI1, ATP2A3, NCALD, IGF1, SLC7A1, DEK, CABP1, MX2, KIF14, MX1, OSR1, DLGAP5, SQLE, ADAMTS6, OAZ3, SFRP2, TBX15, LDLR, ESCO2, STARD4, COL5A3, PHYHIPL, SCD5, SAG, H2BC4, FAR1, WDR72, PLCB4, PLK4, E2F7, ARID5A, SLC1A3, LY6D, DDIAS, PROB1, LSMEM2, ARHGEF39, TPI1, FIGNL1, CENPK, ACTA1, H3-5, SPDL1, ESPL1, GGT7, IFIT3, GALE, FN1, LCORL, ENO2, NR4A1, EGR1, NTRK3, SCN7A, GBP7, SAPCD2, CDC25C, PMVK, P2RX3, HGF, C1GALT1, SERPING1, CHADL, BDKRB1, MYO1A, FAM20A

Column: PTR-40-6154-s001.xlsx-Sheet1-Unnamed_66
Genes (2209): TRIM17, MSANTD1, CSTL1, TLE1, PEX13, EFNB3, CNTF, PVR, SGK1, TEX14, MOB2, RNF183, AMFR, DENND5B, SEPTIN1, CBLL1, BET1L, AGO3, GHITM, MRPL3, CHAC1, RIOX2, SLF2, GFM1, PON3, TMEM115, PTCD3, LRRC24, IL18R1, POPDC2, GNAL, IL12RB1, CYSTM1, PSMD12, GADD45A, RABGGTB, LY6G5B, VWF, CD177, RNF4, CCNT1, ATG14, CRY1, ATIC, SNX8, VPS50, NDFIP2, SIMC1, API5, HSPA1B, TSPAN5, FAM53A, URB1, NUBP2, ERICH1, TXN, IFI30, HEATR1, GRHL2, SIRT1, VWA3A, DUSP16, FTL, UBE2F, ZBTB32, HMGA2, SMG5, ECM2, RORA, PSMD3, NUP62, LAMA3, KLK9, GSTA2, CCNO, RASGRF2, CCT3, ACADL, APBA3, PRKAB1, MYC, RRP15, B3GNT4, RAB5A, TBR1, TARBP1, ZSCAN18, TAL2, MAFK, UBE2O, ALKBH5, EPC1, MEF2B, UBC, OLR1, SNX30, CYB5D1, PISD, FRMD8, AP1G1, SLC4A7, RAB3B, LSMEM1, STK4, TAF7, AARS1, ATAD3A, CTSB, TXLNG, SLC35B1, QTRT2, ETS2, DEGS1, TMEM33, ARHGAP4, PRDM9, KRT8, IQCB1, SDC4, PCGF6, CLTB, TASOR2, CNOT11, ANKRD12, MRPS22, PPP1R15B, TOMM40, PUS7L, CRYBA4, TMED5, MED10, SLC25A26, CCL25, PSMB3, ATOSB, SLC4A1AP, ZFPM1, TMEM236, KLHL41, HEPHL1, CPEB4, SPHK2, SARAF, TOMM20, GATAD2A, IL1A, ANKRD9, SLC30A1, SLC25A19, HCCS, ADGRA3, SLC48A1, ABI3, SYN1, TLE4, ITPRIP, SPTBN4, KRT14, FGF21, ETV5, CCT6A, CBR3, ARMC7, ZNG1A, SAT1, USP16, DNAAF2, ZBTB44, KIF21A, TSEN54, C2CD2L, PRKX, TPST2, FZD8, PDE2A, DOHH, PIGL, PLEKHO1, NKRF, ETHE1, APOH, IGDCC4, BUD23, GLRX5, BEND6, ELP5, TOMM70, RITA1, M6PR, CMTR2, NIFK, IFRD2, TAS1R3, KCTD4, CFAP161, SCML4, FOXN1, NGDN, ST13, IST1, UBE2G2, FUCA2, TBC1D2, RAB31, PSMA4, DHFR, RTN4IP1, CEP76, MAP7D2, DDX39A, MAP3K9, SGMS2, MIEF2, LGR6, TENT5A, SLC15A4, SH2D4B, NPPB, SRPRB, CYTH4, ELFN1, CDCP1, DNTTIP2, NOP56, NRCAM, TSR2, ACKR5, ESD, DDX27, PES1, LIG4, FBXO30, NOXRED1, TAF4B, ITPKC, CYTH2, PDP2, NECAP1, KBTBD6, ACTL6A, CCDC116, MRPL32, THEM4, TMEM183A, MFSD2A, TRNT1, TAF13, RTCA, PRKAR1B, SPI1, INIP, ZC3H8, POMGNT1, PRICKLE4, NNAT, PGP, NDEL1, PPM1G, EIF4A3, SLX9, LBHD1, HSPA14, ACOT8, SDE2, DNAJB6, UTP18, SLU7, BRD2, MLLT11, CLDND1, UBTF, CEP57, PSMD11, ALAS1, DERPC, IL36G, CASP8AP2, GADD45B, SLCO4A1, MBD1, UBN1, BPNT1, BZW1, BAG1, SLC41A2, DIABLO, HDHD5, ATG5, URM1, GSTO2, GPS1, PELO, RAB5IF, PIN1, WIPI2, ENTPD5, NIPAL1, MMP15, CD63, FBXW10, BRIX1, IRX2, DNAJB1, ZFAND5, SLC66A1, TXNL4A, BRAP, IQCK, VASH2, HIC2, YTHDC1, UBB, ZSWIM1, ASTE1, SLC35E4, VWCE, UCK1, MICU1, ZGPAT, ABCB6, TRIM66, MTA2, OSTM1, PITHD1, PMEL, MRPL12, EREG, SEPHS2, PMM1, PAX3, AMMECR1L, KCMF1, CACTIN, ERCC3, AHCTF1, ALDH8A1, ATP2A2, PLXDC1, COMMD2, GPATCH4, ZDHHC18, RSL1D1, GSTA4, MAFG, ACCSL, ATP23, RXYLT1, DDX24, DNAJC2, CAMLG, PLEKHG6, PSMD13, EXPH5, AMD1, RABGEF1, RBM19, ADAM22, GDNF, CCDC81, HYOU1, SWT1, MYLK2, HELQ, NCBP1, ANGPT2, FHDC1, PTGS2, RCC1, DDX31, BANP, ZC3H12C, NOL8, FNIP2, GALNT10, PPA1, MMP13, MAD2L1BP, UPK1A, UBE2K, ABTB2, GON7, NUP35, SERINC4, ALS2, ATP6AP1, H2BC21, PODXL, OIT3, CHD1, NUP54, MRPS18B, DDX21, RBM8A, UBTD1, S100A3, SLC20A1, SLC23A3, RAB33A, UBE2J2, PPP1R3F, GP5, EEF1A2, ATP8A2, RNGTT, RWDD4, UPP1, CCDC106, TENT5C, TTN, ASTN2, CD300A, PHOSPHO1, KPNA4, SPRYD7, VPS26A, EEIG1, LRRC8B, MAPK6, IL17F, FAM222B, MAP2K3, PIP4K2A, DCBLD1, NPC1, TRIM43, L3MBTL2, BAP1, RAB20, TAMALIN, PLEKHM2, METTL16, PFDN4, SIRAL1, TYRO3, TEX30, MED18, PCNA, KCTD20, CWC25, FAM13B, SPG21, WFS1, HAL, STK17B, ALKBH4, ARFGEF2, GLMN, MIS12, UNC45A, POLR1E, MED21, SPATA2, SCCPDH, USPL1, HGSNAT, OTUD3, TTLL7, PLEKHB2, PDE12, ARL5B, PHF13, ZFP69, COL14A1, DNAJA4, PUS1, LIN54, MED31, PNO1, FAF1, NFE2L2, NKAPD1, TIMM23, GET3, OTULIN, NCKAP1, AXIN1, FOS, TMA16, TBKBP1, AVPI1, TFRC, H2AC18, RCC1L, UFSP1, DHX38, SERGEF, UTP20, IGF2BP1, CCT7, NOP2, PPP2CB, TCF23, LENG1, PFDN6, ZNHIT6, POMP, TYMP, KPNA1, ACOX1, MEGF11, CCDC174, UMPS, UBFD1, CHPF2, TEAD4, FASTKD3, DVL2, DUSP1, ZMPSTE24, ITGA7, JMJD4, GCLM, GGA2, ITIH4, TTYH1, SMYD4, RND2, UNG, CDKL3, PDHX, PSMD1, EAF2, THUMPD3, MYD88, GGCT, B4GALNT3, ZBTB10, MAGOH, CLTA, VPS33A, ZSCAN25, BRME1, GALNT11, WDR43, ACSBG1, GTF2F2, SMG1, SGTB, RASAL2, MFSD8, STMN4, CACYBP, HSPA5, HOXB4, KCTD19, ABCC1, IGHMBP2, MRPL1, TXNL1, PPP2R1B, EIPR1, TOLLIP, VCPIP1, TBCB, AAR2, VGF, POLE4, SORT1, ORC2, PGRMC1, SBNO1, SLC38A7, RRS1, MEX3B, ZCCHC3, NME1, RAMP3, CCT5, SERPINI1, SLC3A2, ANKMY1, KNOP1, CHCHD2, ZNHIT3, KDSR, KCNJ14, GOT1, SERTAD1, ERRFI1, LAYN, SFT2D1, STK35, ME1, CRYBG3, PADI2, INO80E, TMEM184C, TRIB3, ORC4, PSMB7, DCAF10, U2AF1, PPP6R1, PSMD9, CLPTM1L, POLR3E, SH3YL1, MFSD6, NAGPA, GPC1, SELP, DDHD1, ZBTB21, SLC17A5, PRSS35, CUL1, UBOX5, ADGRF5, ENOPH1, FBXO45, TWNK, CSNK1E, COQ10B, CTSD, TOB2, EPHA2, RNPS1, PTGR1, SNX16, WDR18, ELMO1, FAM133B, ARHGAP22, ZBTB39, PINX1, CTSL, GML, RNF6, QSOX1, YJU2B, LRP8, NOLC1, PTPN4, SLC16A1, LIX1, LSG1, TRPV3, RRP36, HGS, TOMM34, USP3, CYCS, TMEM202, BTAF1, SMAD7, RAD23B, KLHL21, HSPD1, TMCO4, CAMSAP1, TPRN, MRPS30, MYOM1, TBC1D15, FERMT3, RBM42, GNPDA1, GTF2B, SLC1A7, GPN2, ZFR, CNBD2, CHRND, SENP3, PIM3, IFT20, UPF1, CDK2AP2, CLNS1A, RPUSD4, MED28, ADI1, DMKN, PTGES3, NAA30, METTL22, HAVCR2, TFPT, MKKS, RGMB, RNMT, ANGEL1, SRPK1, PTTG1IP, NKAIN1, TMEM128, USP20, SS18L1, RLIM, USP50, MOAP1, MTRR, TCN1, MAPKAPK5, ANKRD61, REPS1, GDAP1L1, DNAJA2, REEP1, ARV1, SLC19A2, SIN3B, RNF8, PRPF3, LARP4, LARP1B, RHOF, ZBTB24, GRB2, PTPRU, SLC12A9, SCARB1, NUDT15, SAC3D1, CATSPERD, TFB2M, PSMC1, TIPARP, UTP14A, CERS2, TTC27, MLKL, IPMK, ICA1L, BAG3, MYO18B, S100A7A, PEX16, DHX37, CYBRD1, MAK16, SHMT1, PCID2, RASSF5, TRIM62, GPRIN2, EIF3B, TAF5, OPN3, FRG1, PLAGL2, DUSP5, ATP6V0C, GCLC, NAA50, TFIP11, BTG1, MEPCE, COA7, MGAT1, MRPL46, SSX2IP, TEX10, BAZ1A, INTS13, CRABP2, BAIAP2, MAP2K2, SLC7A6OS, COMMD4, TRMT10A, PUS3, PRPF40A, SINHCAF, ADPRM, WFDC3, PPCS, PGD, GABRB1, CCDC86, ARC, BLOC1S4, GTF3C4, TOR1AIP2, USP39, EMILIN2, HDAC6, SPRY2, AKIRIN2, RASGEF1B, LYSET, CSTB, FBXL22, BLTP3B, ITGB2, NMT2, MLF1, ANKRD13C, CADM4, SEC23B, MED6, CIAPIN1, CEP85L, CSF3, LANCL3, RBBP6, MTF1, HSPB1, PLEKHA3, DDX54, WNT9A, MDN1, ERCC2, TMEM192, SLC22A5, CHKA, KATNBL1, GNL3, G3BP1, MRPL35, IPPK, KRT5, ST6GALNAC4, CHML, SLC35E2B, CD68, CNBP, AQP8, PGM2, CLBA1, ATG16L1, PIP4K2C, NIP7, MB21D2, TSLIG3A, METTL24, GPR63, GMPS, UBXN4, WBP2, GABARAPL2, PHEX, BRPF1, WDR73, DOC2A, ATP6AP2, NGEF, ZBTB9, MRPS7, SLC25A33, NEU1, TRMT61B, PTPRE, B3GNT3, SACS, RIBC1, NIF3L1, STAR, PHF23, DUSP6, LYSMD1, DPH2, TRAPPC10, ABTB3, GDPGP1, EIF1AD, PIK3R3, TRIM37, RBSN, GLUL, HBEGF, ZBTB11, ADRM1, TOX4, ORMDL1, CRIPT, SMIM3, FITM2, RPA1, AHSA1, GNA13, TEKT2, SLC8B1, PSMD7, TAF12, GAREM1, JTB, H2BC18, TESK1, RNF149, AKIRIN1, PHF21B, GSTO1, ITPA, MCTS2, DHX8, RSRC2, ATP6V1D, MRM3, NXF1, NOL6, EMC4, LGI2, DNAH10, YTHDF2, SRFBP1, B3GNT6, HSPA13, RUVBL1, DDX3X, TMEM68, BLCAP, KLHDC4, CEBPB, AEN, APEX2, ALG1, AMBRA1, PANX1, ATG4D, H3C15, MTF2, ALOXE3, WDR3, NLRP3, BTG3, TXNDC2, LTV1, OSGIN2, DDIT3, MYH11, FASTKD4, WDR12, TNFRSF21, ALPI, PTPN5, ATF3, BCL10, HELB, PRR7, IL33R, GRHL1, SLC66A2, ZBTB6, CNNM2, WDR5, POP5, EDRF1, ULK1, AMHR2, CYP1A1, PDPN, EIF2AK1, POLR2D, UTP23, PDCD2, CHCHD4, ARID3B, ZNF697, PCTP, CCNJ, ORMDL2, SLC26A6, PDSS2, ABCF1, PTGES2, SAXO2, PPTC7, LRP12, DDI2, CSF1R, TIGAR, SLC11A1, MEP1A, CSRNP1, SERPINA9, RANGAP1, FCF1, OBSCN, RIOK2, HSP90AA1, PLCD4, EVPL, GRK1, RIPK2, VPS11, LRRC14B, MRPS31, BDKRB2, CCDC186, HSPA8, VPS37A, SLC30A4, CELSR1, SQSTM1, MMD, GPRC5A, ABHD3, TREML4, MIER3, RTF2, ODC1, GLYAT, MCM2, PRELID3B, SEMA7A, BUD31, TUBB4B, TSR3, HTR2A, TMEM120A, CIB1, PRPF18, LRRFIP2, CD40, RPS19BP1, GABPB1, SPRY4, BBLN, DDX10, GNG3, SAMD4B, SLC7A11, SGPL1, NECTIN3, COPS5, INSL6, ZCCHC10, SKP2, PSMD8, TATDN2, PAIP2B, AHCYL2, EIF5, YOD1, ZMYND19, CDIPT, GTF2A1, RBM27, TMEM185B, PSME3, FMNL1, HSPA4, UBAP1, PPP2CA, CPTP, SF3B4, RBM15, ATXN7L2, DPP7, RHPN2, COX11, VAT1, GEMIN5, SLC5A5, MED13, ASF1A, SPTY2D1, MED29, BCCIP, CFAP53, EID3, SLC25A25, BTBD18, IMPG2, PRDX1, DPF1, FRAT2, RPGRIP1, SHLD2, USP14, TECTA, ROM1, RNH1, USB1, HACD3, KIF2A, SLC61A1, EXOC3L1, ZCCHC2, SAP30, ABCA6, GRTP1, DEDD2, SERPINF2, KANSL2, CLN5, TMPPE, HSPE1, MOSPD1, PSMA5, ELOA, TOR1A, BTN1A1, PHKG1, YRDC, RDH13, TEDC2, AZIN1, MAT2A, TIGIT, YAF2, PRDM4, TAF5L, DYRK3, BPIFC, MYBBP1A, OPTN, ORAI1, CLK3, MYO5C, ARHGAP44, CCNE1, CRYAB, NEDD4L, NUDT6, SERPINE1, RBMX2, LRRC71, ANKRD66, NFKBIB, ASCC2, UROS, MED7, TXNRD1, METTL6, MPHOSPH10, CRCP, LAMC2, TEX2, PLCXD2, HMOX1, SEMA6B, TERF2IP, ZWINT, NLK, CNKSR1, NXT1, UAP1L1, TOPORS, PPME1, GBA1, SDAD1, EMC3, SLBP, CHD7, DYRK1A, EPS8L2, GPATCH3, PRRG4, MED19, KCNH1, SLC39A6, PKDCC, GAREM2, SKP1, AKAP8L, PHLDA1, GDAP2, MMP10, BRF2, KLHL15, SPNS1, ZSWIM6, NTMT1, ATG101, ATP13A4, POLR2G, YWHAG, TRIP10, LIN52, METTL13, NAPA, CRKL, DDX20, PARVG, TUT1, SAP30BP, DUSP4, SHQ1, BOP1, THAP1, LRRC28, DNAH6, VCP, MAP3K11, EIF2B3, RFXANK, ATXN7L3, FXR2, DNAI7, SNRPA1, RARS1, HAUS8, NOCT, HSPB8, TMEM232, RBBP4, GCH1, CBFB, LAT2, NCKAP1L, WDR75, POLR2A, HVCN1, ILRUN, RRP9, CCT8, SACK1H, IRS2, DNASE2, COX10, SBK1, PHOSPHO2, PCOLCE2, PSMA1, GPAT4, PHAF1, NOL11, TALDO1, H4C8, FTH1, GRPEL2, DCBLD2, FLNC, MIEN1, THOC6, CCR1, ORMDL3, RCE1, POLR2H, MAFF, CEP19, LPIN3, ESF1, SRXN1, CLPP, TMEM11, TNFSF9, ATG2A, MORF4L2, TAF1A, TAF6L, NEK10, USP7, WHAMM, VPS18, PPFIA4, MYOM2, LSM1, MCM10, RPUSD1, PPP1R10, DPF2, MED26, LAPTM4B, TAF1C, ACTR5, DDX52, NMT1, DKC1, NCOA3, ZFP36, KBTBD2, PPP1R16A, SCYL2, ZBTB48, TMEM50B, IFRD1, SLC25A38, STIP1, ATP6V1E1, FBXO34, COBL, HFE, PSMA2, RETREG3, PLAA, SAXO4, BID, TSR1, CLP1, PSMD2, RHBDD1, FAM50A, MAP3K2, GALC, GSR, TMEM91, CEBPZ, GTPBP4, PREP, UBAP1L, GRAMD2B, SLC41A1, FGFBP1, FBXO2, FLVCR1, EFHD2, NAPB, XPO1, QRSL1, EHD1, AGRP, LYPD6B, ETV4, SPIRE1, SAG, NDUFAF4, CPSF4, MAPKAPK2, EFCAB6, BEND3, EMC6, FAM161B, ASB6, ZNF394, MDM2, GADD45G, ACTR6, ATP6V1B2, SLC2A1, CDK3, HMGXB3, XPOT, DDX56, DNMT3L, PKP3, RC3H1, SSTR5, DNAJB13, PALS1, SOD1, FAM89B, SLC7A6, MTRF1L, IL20RB, ZNRD2, MOCS3, NR1D1, MBTD1, HSPA4L, ZC3H15, SGF29, TTC1, PLA2G6, POLR1B, LONRF1, TADA2B, THAP7, QPCTL, U2SURP, CCDC117, ABITRAM, PLIN2, BACH1, TRUB2, RAB15, MORC3, PCF11, EPS8, NOP14, CCNF, MLX, TXNRD3, FAM220A, PRDX6, CLPTM1, ZSCAN12, UTP3, PRPF38A, ARL4D, VMA12, STX1A, CRNKL1, SPRING1, LEMD2, MEMO1, PLEKHH1, MOCOS, TRMT11, GLMP, FRMD7, NYX, GFER, NUP62CL, NUP98, DOK7, LIMD1, FAIM, ANAPC7, GTPBP3, KAT14, MXD1, INTS14, LGALS8, MREG, DTX2, ADSS1, ZNRF3, SLC35E3, PLRG1, CTR9, TRMO, SLC6A9, YARS2, FLYWCH1, CIAO3, TESMIN, HAGH, PSMB4, PSMA3, AIG1, ELK4, RELT, SLC16A11, RPL7L1, MKNK2, ATP6V0D1, CCDC87, TFE3, ADGRA1, TUBA1C, C1QTNF12, FNIP1, SNRPB, MRTO4, CLCN2, BLVRB, RUNDC3A, SPAG1, DCAF12, RIOK3, DR1, AMPD1, UBE2J1, CNOT9, ASGR1, EIF3G, SYT17, APOE, DHPS, SFN, LIN9, CNGA3, DEPDC7, WNK3, BLZF1, RBM18, SLC5A6, HNRNPC, VAC14, STK10, TMC8, YKT6, NAP1L2, GFPT2, NT5DC3, DPM2, HDC, SMU1, CYP2U1, AKT1S1, HERC4, WDR45B, CDC25A, MED27, GPR4, ZBTB40, ATP6V1A, CSRNP2, ACOT2, AXDND1, RHEB, DNAJB4, COASY, NOP16, EFNA1, NSUN3, NAV3, AGPAT5, TAGAP, PSMD14, SHKBP1, CDKN2AIP, BCL2L15, FASTKD5, VPS37B, EIF2B2, RRAGC, POR, BAIAP3, STAB1, MTFR1L, OSER1, SEZ6L2, EEF1AKMT4, NOP9, ATG12, FDXR, LRRC51, PEX12, DCUN1D4, MED22, HSP90AB1, NOL10, CCDC124, UTP15, CFAP300, MACIR, SLC25A44, LPIN2, RIPK1, TBL3, GPN1, GSTA1, MSMP, SNRNP48, TAB3, DLGAP1, FKBP4, SF3B6, IFITM10, BATF3, RBM34, NUP153, LCOR, SLC39A4, PSME3IP1, CREB3L4, TIMM29, C3AR1, UQCRQ, NUFIP1, TRIM36, HGH1, PYCR2, GNRH1, POLR1F, FAM219A, PSMB2, POLR3D, ABCF2, GTF2H1, YPEL5, LMTK2, PIP5K1A, ORC1, IL4R, EIF2B4, ACSL6, HBP1, ELF1, TIMM17A, DCUN1D5, ERN1, KCNJ12, SACK1E, GRWD1, TRMT10C, FXR1, DGAT2, LIN37, LRRC41, JMJD6, HYAL3, HKDC1, OLFM1, USP31, DNAJB2, MACO1, MSANTD3, KLHL11, CEBPA, CIART, CMYA5, UBQLN1, ALYREF, ZC3H11A, TBC1D10A, EIF4A1, PLAGL1, KIF5B, ITGB7, PYGM, IDE, TMEM79, WRAP73, RBM45, CNPY4, BAX, CERS3, TMEM38A, PIH1D2, SLC1A4, ARRDC3, SNRNP40, PLLP, GIPC2, PSMC3, ACKR2, KRT16, FOSB, PPP2R2A, ANKRD33B, SHC4, LAMP1, MFSD11, MFAP3L, ZSCAN20, PFKFB4, HSPA1A, GPAT3, CPXM1, EIF3D, ADRA2A, SYNPO2L, FLRT3, PSME4, RELL2, CAB39, FEN1, ERAL1, PRPS1, CLCN5, LYRM1, TMEM161B, ICMT, DOT1L, MARCKSL1, DDX18, ATP6V0B, NUCLEOLIN, RUMY1, RAN, FAM171B, FAM169A, SURF4, SOWAHC, NGF, SEMA4D, SMOX, USP27X, ETF1, JADE3, RETREG2, TENT4B, DNAJA1, PROCR, CCM2, NLN, WAPL, ACSL1, RRN3, GPANK1, PPP1R2, P2RY2, NFATC2IP, TMEM179, UBE2A, ARIH2, SMG8, SMN1, FGF18, TRIM69, DUSP3, MOK, MMP24, MRPL16, FBRSL1, HIRA, CD7, EAF1, FTSJ3, LARS2, PARVB, CTSA, NUDC, ITPRID2, ATP6V1H, GSTA5, PLA2G4A, CBR1, MMP3, AATF, SIX4, JAKMIP3, WDR74, DGKD, RRP12, LRRC59, CITED1, CEP43, LRPPRC, STX3, BNIPL, STRIP2, ERP27, RUSC1, PLK3, ZXDA, GCC1, ZXDC, FASTKD2, TRIM71, PRPSAP1, PHF1, PSPH, THOC5, GTPBP1, RNASEK, SCO2, PSMD6, STARD3, RMC1, AFG2B, MYRFL, MSH4, FAM174C, PARD6B, PHTF2, TMEM116, CALR3, RAB35, HOMER3, ATP6V0A2, PLEKHF2, SLPI, NMNAT1, ERCC8, MINDY1, CNOT4, KCTD13, SIPA1L3, HOATZ, HILPDA, DCUN1D3, HNRNPAB, TDRP, BLOC1S2, ECPAS, CACUL1, SLC35F5, SUMF2, NPC1L1, SAR1B, ALKBH6, TOMM5, SNX11, MCM3, SCAMP1, PPARD, IER3, GINS3, SLC35F6, GRAMD1C, BNIP5, POLR3G, SLC26A11, IMP4, HPRT1, TAS1R1, UTP25, CMTM6, RNF19B, MAST1, CCDC170, PLET1, JPH2, MRPL47, DUSP10, CERCAM, EIF1, PPAT, ABT1, OSGIN1, SRGAP1, KTI12, EFNA2, GTPBP6, SLC39A7, CSTF3, BSCL2, NIPA2, UNC45B, LLPH, MSH3, GNL2, BAMBI, GTF2E1, ABHD4, CHRNB2, OGG1, HPX, EPDR1, MAP1LC3B, MTMR7, FOSL1, RSPH10B, OAZ1, PSMC6, TXN2, MGME1, PRMT6, PABPC1L, ZPR1, CCDC137, ZMYM1, CREB3L3, COPRS, RAB43, HSD17B12, CCDC25, GCSH, MTIF3, WDR38, ATF1, CDV3, FDX1, NUFIP2, WFIKKN1, SLC43A2, CTDP1, ZC3H10, RBM48, UQCC1, PACC1, TMEM74, MED17, KRR1, RMP64, TRMT6, SYT7, RND1, TRAPPC13, TRIT1, AVL9, ZBED5, TRAF6, SLC16A6, PIAS4, RPP38, ESCO1, RNF225, ARL4C, AFG2A, CNPPD1, SCAMP3, PIGW, TRMT44, EIF4E, SCO1, KLF5, PPP1R15A, RCAN1, PRKRIP1, PIKFYVE, MRPS11, NSUN2, BSDC1, SETD1A, TOR1B, PDHB, EARS2, PSMC4, COLEC11, SMCR8, SLC16A10, CDKN1A, CGAS, HEXIM1, SMG7, GPR19, VAPA, ZFAND2A, STAM2, NHLRC3, GNMT, RNF25, TMEM87A, KRT6A, MPZL3, CCDC88A, PSMC2, PLAUR, ZSWIM4, ABHD17B, DGKE, TNFRSF12A, UTP4, USP10, PPP1R8, AK2, HSPBP1, CPM, TSHZ1, PGAM5, DCAF13, HOMER1, PRR13, SLC10A3, SAYSD1, ITK, ZW10, NABP1, RAB11FIP1, IER5, HMGA1, GARIN1A, AKAP10, ITPRIPL2, NKIRAS1, NHP2, JUNB, MED8, CNNM4, ZFP64, PSMF1, TGIF1, KATNA1, FAM199X, ARL8A, DNAH2, CAT, CRY2, GDPD1, NSFL1C, OTUD4, POLR3A, NR1D2, CLPX, TMEM41B, TOM1, GLA, SLC22A4, SURF6, PTPN22, NMD3, PRUNE1, CFAP74, HSF2, PSMA6, H2AJ, NR4A1, SLC39A9, GDE1, RNF185, SLC18A1, NR2C2AP, MRM2, ZBTB2, DYNLL2, LAS1L, NAA25, ATP6V1C1, ZBTB43, NASP, PSMA7, SLC16A13, NOM1, ATP1A3, WDR55, AFG3L2, FLCN, PWP1, NUPR1, HTATIP2, SLC5A8, ETV3, TNFRSF10B, CDT1, ELOVL4, COX5A, EQTN, NARS1, VEGFA, SHTN1, BCLAF3, NECTIN1, INTS12, PEDS1, ZBTB17, PCNX4, TMEM267, PIGM, RPF1, MRPS6, GTF2F1, MTTP, HPDL, MFSD1, CNDP2, ERO1B, TRMT61A, CAGE1, HSPBAP1, NOMO1, EIF2S1, LINS1, MON1A, GAK, GTF2E2, CHUK, GPKOW, PARL, TMEM222, CREG1, WDR53, RNF11, NPLOC4, NAA80, LRRC58, CDC42SE2, BTNL9, TAX1BP1, DUSP9, GREB1, NR4A3, ABCC2, USP38, MRPL22, GSTA3, SUCO, WRAP53, CTRL, PRTG, COPS8, BIN3, NOL9, GRPEL1, TUBB2A, REEP6, DBR1, CRLF3, DHX29, TDRD6, NQO1, PTDSS1, MCF2L, PRPF4, CIPC, MTDH, SLC6A8, NECTIN4, TBPL1, AGGF1, GGPS1, DUSP2, FBXO33, KATNB1, HSF1, WDR20, DENND1B, RIOX1, GALR2, LUC7L, NAIF1, FARSA, EPB41, NOTCH4, PLPBP, LIMK1, LSM3, KRT76, COBLL1, P2RX7, UHMK1, SEMA5A, EXOG, CD274, SH3BP2, NUP50, TMEM158, EIF6, MUL1, TMTC1, AVEN, SLC1A2, BTG2, RBBP8, MRPL20, RANBP9, PSMD5, TLCD2, ARID5A, OTUD6B, E2F6, GRIN3A, METAP1, LAP3, FAM180A, PNPLA2, UTP6, DNAJB11, DND1, PPAN, DDN, PAK1IP1, SOAT2, TNFSF13B, RBM14, NOB1, RANBP2, LYAR, SLC20A2, SRSF7, MEIOC, RHEBL1, STRAP, TOP1, CMAS, ACOT13, TRA2B, PTP4A1, NUP93, SPX, CHORDC1, USP37, CFAP184, NOC3L, PYCR3, SDCBP2, ESAM, PWP2, RNF115, BTBD10, CDK5R1, PFN2, NOP58, KBTBD8, PIWIL2, RC3H2, DNAJC8, ATP6V1F, PGAM2, BYSL, UVRAG, SOCS7, MARCHF3, PEPD, OVCA2, HSPH1, WDR81, BROX, FIZ1, SNIP1, GSS, ABHD13, PHF5A, ATXN7, BPGM, ELAC2, CREM, SERAC1, PSMD4, RASSF1, PSMC5, MTMR10, RPP30, CHAF1B, GABARAPL1, ABCB9, PLB1, HHIPL2, NUDT9, WFIKKN2, PIM1, SLC35F1, DUSP14, ZNF418, TGM3, PI4K2A, ZC3HC1, KLF16, CDC34, RNF43, ATP1B3, PSMB6, TYW5, SOCS1, LY96, SERPINB2, PTRH1, ABCC4, POLR1A, TIMM10, ARL4A, GPCPD1, RAD9A, RBM38, LETM1, SLC31A1, MSANTD4, ELAVL1, NAPEPLD, COMMD8, CD300LB, ABR, PSMB5, FZD3, JAGN1, KLHL2, MYO19, CLN8, ARL8B, SLC16A5, PRDM2, CDNF, ABHD12, NAA16, PDZD2, ABL2, CDR2, CDK17, DNAJB9, GBE1, TUBA4A, HSD3B7, MRPL45
